Paper: PMC10883291
Source: Rummagene, which extracts columns of genes from supplementary tables. Genes are given as human symbols even where the study used another organism, and not in the table's order.

Column: crc-23-0634-s07.pdf-0-Gene
Genes (9): ARG1, CD68, FCGR1A, MARCO, CD163, C1QA, CD14, MRC1, CSF1R
